Paper: PMC4422763
Source: Rummagene, which extracts columns of genes from supplementary tables. Genes are given as human symbols even where the study used another organism, and not in the table's order.

Column: NIHMS646219-supplement-1.docx-1-UCSC_Gene_Symbol
Caption: **Supplemental Table S1**
Genes (15): TUBA3C, CC2D2B, APOL6, ETV1, MED1, CLSTN1, CMTR1, AMOTL1, STX11, TNRC18, DHRS7C, MPZL3, OLIG1, RYR1, VEGFA
